Paper: PMC5773608
Gene lists read by software from the paper's tables and supplementary files (Rummagene). Names were converted to human gene symbols, whatever the organism studied; row order is not kept.

Column: 41598_2018_19173_MOESM2_ESM.xlsx-Sheet1-Supplemental_Table_1_Heart_development_in_gene_ontology_analysis_GO_0007507_of_NIPBL_-_cardiomyocytes
Caption: Supplementary Dataset
Genes (499): ACADM, ACAN, ACTC1, ACTN2, ACVR1, ACVR2B, ACVRL1, ADAM15, ADAM19, ADAMTS1, ADAMTS6, ADAP2, ADGRG6, ADIPOR2, ADM, ADRA1A, AGT, AGTR2, AHI1, AKAP13, ALDH1A2, ALPK3, ANK2, ANKRD1, AP1B1, AP2B1, APELA, APLNR, ARID1A, ARID2, ARL13B, ASXL1, ATF2, ATG5, ATG7, ATM, AXIN2, BAZ1B, BBS4, BBS5, BBS7, BCOR, BICC1, BMP10, BMP2, BMP4, BMP5, BMP7, BMPR1A, BMPR2, BORCS8, C2CD3, CACNA1C, CACYBP, CAD, CALCRL, CALR, CAMK2D, CASP3, CASP7, CAV3, CBY1, CC2D2A, CCDC39, CCDC40, CCM2, CCM2L, CCN1, CCNB1, CDC42, CDK1, CDKL1, CER1, CERT1, CHD7, CHRNA3, CIROZ, CITED2, CLDN5, COL11A1, COL2A1, COL3A1, COL5A1, COX17, CPE, CPLANE1, CRELD1, CRIP1, CRIPTO, CRKL, CSRP3, CTNNB1, CXADR, DAND5, DAW1, DCHS1, DCTN5, DHRS3, DICER1, DIPK2A, DLC1, DLL1, DLL4, DNAAF1, DNAAF19, DNAH11, DNAH5, DNAI1, DNM2, DRC1, DSG2, DSP, DVL1, DVL2, DVL3, DYNC2H1, ECE1, ECE2, EDN1, EDNRA, EFNA1, EGLN1, ENG, EOMES, EP300, EPHB4, EPOR, ERBB2, ERBB3, ERBB4, ERG, EYA1, FAT4, FBN1, FGF12, FGF19, FGF8, FGFR2, FGFRL1, FHL2, FHOD3, FKBP1A, FLRT2, FLRT3, FOLR1, FOXC1, FOXC2, FOXF1, FOXH1, FOXJ1, FOXL1, FOXN4, FOXP1, FREM2, FRS2, FZD1, FZD2, GAA, GAB1, GALNT11, GATA1, GATA2, GATA3, GATA4, GATA5, GATA6, GJA1, GJA5, GJC1, GLI2, GLI3, GNA11, GNAQ, GPC3, GREM1, GRHL2, GRK2, GSK3A, GYS1, HAND1, HAND2, HAS2, HDAC9, HEG1, HES1, HEXIM1, HEY1, HEY2, HEYL, HHEX, HIF1A, HNRNPU, HOPX, HTR2B, ID1, ID2, ID3, IFT122, IFT140, IFT172, IFT20, IFT25, IFT52, IFT54, IFT57, IFT74, IFT88, IHH, ILK, INSR, IRX4, ISL1, ITGA3, ITGB1, JAG1, JMJD6, JUN, JUP, KAT2A, KCNAB1, KCNJ8, KCNK2, KDM6A, KDM6B, KIF3A, LEFTY1, LEMD2, LMNA, LMO4, LOX, LRP2, LRP6, LRRC10, LTBP1, LUZP1, LY6E, MAML1, MAP2K1, MAP2K2, MAP2K4, MAP2K5, MAPK1, MAPK3, MARCKS, MB, MBD1, MBD2, MBD3, MDM2, MECP2, MED1, MED12, MEF2A, MEF2C, MEF2D, MEGF8, MESP1, MET, MIB1, MICAL2, MIXL1, MKKS, MMP13, MMP21, MNAT1, MOSPD3, MRE11, MSX1, MSX2, MTERF4, MTHFD1, MTOR, MYBPC3, MYH10, MYH11, MYH6, MYH7, MYL2, MYL3, MYLK2, MYLK3, MYO18B, MYOCD, NACA, NCOA6, NDRG4, NDST1, NDUFV2, NEBL, NEDD4, NEK8, NEXN, NF1, NFATC4, NIPBL, NKX2-5, NKX2-6, NKX3-1, NODAL, NOG, NOTCH1, NOTCH2, NOTO, NOX4, NPHP3, NPPA, NPRL3, NPY1R, NPY2R, NPY5R, NRG1, NRP1, NRP2, NSD2, NTRK3, OBSL1, ODAD2, OLFM1, OSR1, OVOL2, OXCT1, OXTR, PAM, PARVA, PCNA, PCSK5, PDGFB, PDGFRA, PDGFRB, PDLIM3, PDLIM5, PITX2, PKD1, PKD2, PKP2, PLCE1, PLN, PLXND1, POFUT1, POPDC1, POPDC2, POU4F1, POU5F1, POU6F1, PPARA, PPARD, PPARG, PPP1R13L, PPP3CB, PPP3R1, PRDM1, PRICKLE1, PRKAR1A, PRKDC, PROX1, PROX2, PSEN1, PSKH1, PTCD2, PTCH1, PTEN, PTK2, PTK7, PTN, PTPN11, RAF1, RAMP2, RARA, RARB, RB1CC1, RBM15, RBM20, RBP4, RBPJ, REST, RIPPLY3, RNLS, ROBO1, RPGRIP1L, RPS6KA2, RTN4, RXRA, RYR1, RYR2, S1PR1, SALL1, SALL4, SAV1, SCN5A, SCUBE1, SCX, SEC24B, SEMA3C, SENP2, SETD2, SETDB2, SFRP2, SGCB, SGCD, SGCG, SGCZ, SH3PXD2B, SHC1, SHH, SHOX2, SIK1, SIN3B, SIRT6, SIX1, SLC8A1, SLC9A1, SMAD1, SMAD2, SMAD3, SMAD4, SMAD6, SMAD7, SMARCA4, SMARCD3, SMG9, SMO, SMYD1, SMYD2, SNAI1, SNAI2, SNX17, SOD2, SORBS2, SOS1, SOX11, SOX17, SOX4, SOX6, SOX9, SPARC, SPEG, SRF, SRI, STIL, STK3, STK4, STRA6, SUFU, TAB1, TAB2, TBC1D32, TBX1, TBX2, TBX20, TBX3, TBX5, TCAP, TCF25, TEAD2, TEK, TENM4, TFDP2, TGFB1, TGFB2, TGFBR1, TGFBR2, TGFBR3, TH, TMED2, TMEM100, TMEM65, TNNC1, TNNI1, TNNI3, TNNT2, TP53, TPM1, TRIP11, TRPS1, TSC1, TSC2, TTN, TWIST1, UBE4B, VANGL2, VEGFA, VEGFB, VLDLR, WNT11, WNT16, WNT2, WNT3A, WNT5A, WNT8A, WT1, XIRP1, XIRP2, YAP1, ZBTB14, ZFP36L1, ZFPM1, ZFPM2, ZIC3, ZMIZ1
